Gene lists read by software from the paper's tables and supplementary files (Rummagene). Names were converted to human gene symbols, whatever the organism studied; row order is not kept.

Genes (28): PM20D2 SLC13A3 AGXT2 SLC22A4 KHK SAT2 GSTP1 SACM1L KLHDC7B SLC22A5 PHYHD1 PAOX PNP UGT1A1 SLC6A20 TKT ADHFE1 EMILIN1 PTPRD POU4F2 UNC119B MOGAT3 TYMS PTER AKR7A2 FADS2 ITGB5 PYROXD2
Column: v1.xml-Table_2-Nearest_gene

Paper: PMC13502291
